Source: Rummagene, which extracts columns of genes from supplementary tables. Genes are given as human symbols even where the study used another organism, and not in the table's order.

Genes (48): ACOXL, ACTA2, ACTRT3, ADAMTS14, BANK1, BCL2, BCL2L11, BMF, C11orf21, CASP10, CASP8, CFLAR, DLEU7, DMRTA1, DYNC2H1, EXOC2, FARP2, FAS, FLACC1, GPR12, GPR37, GRAMD1B, HDLBP, IRF4, IRF8, KCNQ1, LEF1, LPP, LRRC31, LRRC34, LRRIQ4, MNS1, MYNN, NR3C2, PALD1, PMAIP1, POT1, PRF1, PRKD2, RFX7, SAE1, SP100, SP110, SP140, SP140L, TERT, TEX9, TPK1
Column: 41598_2026_45456_MOESM1_ESM.xlsx-Table_S6-Unnamed_10

Paper: PMC13153171
